Gene lists read by software from the paper's tables and supplementary files (Rummagene). Names were converted to human gene symbols, whatever the organism studied; row order is not kept.

Genes (5): NAF1 RTEL1 STN1 TERT ZNF208
Column: v1.xml-Table_3-Gene; v1.xml-Table_4-Gene; v1.xml-Table_5-Gene; v1.xml-Table_6-Gene

Paper: PMC7039711
